Paper: PMC3770132
Gene lists read by software from the paper's tables and supplementary files (Rummagene). Names were converted to human gene symbols, whatever the organism studied; row order is not kept.

Column: v1.xml-Table_1-Unnamed_0
Genes (14): C6, NUCLEOLIN, C5, C3, BBS9, C4A, TBL1XR1, SUPT20H, C9, C2, PLAC8, C12orf57, C7, POLR3H
